Gene lists read by software from the paper's tables and supplementary files (Rummagene). Names were converted to human gene symbols, whatever the organism studied; row order is not kept.

Genes (9): IPO5, KLHL33, VCAN, TNFRSF19, AGTR1, OR1J4, OTOGL, SGCD, NUP188
Column: 12882_2024_3569_MOESM1_ESM.docx-0-Gene

Paper: PMC11034062
